Paper: PMC13808180
Gene lists read by software from the paper's tables and supplementary files (Rummagene). Names were converted to human gene symbols, whatever the organism studied; row order is not kept.

Column: v1.xml-Table_6-Gene
Genes (19): SIN3A, GIT2, KANK2, SHKBP1, HERC2, FKBP8, LARP4, GBP5, ABCA1, FBN1, ANXA3, TMEM200A, SLC39A2, ACLY, CHST10, A1BG, LIPK, ANKRD36, PIERCE2
